Paper: PMC5568935
Gene lists read by software from the paper's tables and supplementary files (Rummagene). Names were converted to human gene symbols, whatever the organism studied; row order is not kept.

Column: v1.xml-Table_2-Gene
Genes (39): PLAT, PDGFA, MYC, EGF, DCN, LTBP1, SMAD3, MMP3, ITGB6, THBS1, JUN, ITGB5, SNAI1, SERPINH1, CCN2, THBS2, GREM1, MMP2, SP1, SMAD6, ITGA1, LOX, SMAD7, COL3A1, EDN1, TGFB2, HGF, SERPINE1, ACTA2, ITGB3, CCL2, TGFB3, PLAU, MMP13, NFKB1, TGFBR1, ITGB8, CAV1, IL1B
